Paper: PMC11304607
Source: Rummagene, which extracts columns of genes from supplementary tables. Genes are given as human symbols even where the study used another organism, and not in the table's order.

Column: 12905_2024_3289_MOESM1_ESM.xlsx-Supplementary_Table3-Unnamed_1; 12905_2024_3289_MOESM1_ESM.xlsx-Supplementary_Table3-Unnamed_2
Genes (89): APOL3, GZMA, TCL1A, BRIP1, LCK, ABCB4, APBA2, PIK3IP1, MS4A1, HLA-DQA1, CR2, SIGIRR, CD3D, KLRD1, HLA-DOB, BACH2, GLDC, SLC15A2, GNLY, BCL11A, MPZL1, IARS1, RUNX3, PNOC, RORA, QRSL1, DUSP2, PRC1, IL2RB, NKG7, MICAL3, CD3G, SPIB, PTRH2, OSBPL10, CCR9, TIMM13, CSE1L, CD37, EXOC6, ZAP70, ITK, CCR7, FCRL2, CD69, MEF2C, EXO1, COCH, CD8A, GZMK, NUF2, TRAT1, CTSW, BLK, PSAT1, DTNB, GZMH, CETN3, CCT6B, AHSA1, SELL, ADRM1, CD19, CD3E, BLNK, CCL20, ZBTB16, CCL5, SAMSN1, KLRK1, KNTC1, ETS1, GPT2, C1GALT1C1, CD72, RTKN2, BIRC3, GNG7, RGS1, AIM2, SCN3A, ESCO2, TNFRSF17, KIF11, KLRB1, CCNB1, CCL4, KLRF1, GEMIN6

Column: 12905_2024_3289_MOESM1_ESM.xlsx-Supplementary_Table5-Unnamed_1
Genes (45): XCL1, GSK3B, HSP90AA1, TEK, PIK3R1, PROC, CD8B, NCR1, IFNL1, PDGFRB, IL33, CSPG5, ACVRL1, FAM3B, PDGFA, TMSB4X, ENG, PTK2B, CSRP1, OPRD1, CCL5, CD8A, ELN, FLT4, JAK1, SHC1, PSMD8, ICAM2, NR2F1, NTF4, IL21, TGFB1, IGF1R, CCL24, IFNGR1, BIRC5, PSMD4, RAC3, IL4R, S100B, SEM1, CXCL13, RASGRP1, NR1D1, S100A2

Column: 12905_2024_3289_MOESM1_ESM.xlsx-Supplementary_Table7-TableS7_20_RNA_and_coef_in_GEO_cohort; 12905_2024_3289_MOESM1_ESM.xlsx-Supplementary_Table7-Unnamed_1; 12905_2024_3289_MOESM1_ESM.xlsx-Supplementary_Table8-TableS8_20_RNA_and_coef_in_TCGA_cohort
Genes (15): NR2F1, TMSB4X, CD8A, CXCL13, NCR1, IL33, IGF1R, XCL1, BIRC5, PSMD8, S100A2, RASGRP1, CCL5, JAK1, TEK
